Paper: PMC3070300
Gene lists read by software from the paper's tables and supplementary files (Rummagene). Names were converted to human gene symbols, whatever the organism studied; row order is not kept.

Column: v1.xml-Table_1-Nearby_Gene; v1.xml-Table_3-Nearby_Gene
Genes (7): ABO CPN1 GGT1 GPLD1 HNF1A JMJD1C PNPLA3
